Paper: PMC10224255
Gene lists read by software from the paper's tables and supplementary files (Rummagene). Names were converted to human gene symbols, whatever the organism studied; row order is not kept.

Column: 12987_2023_Article_437.nxml--Pathways_up
Caption: pathways that were down-regulated in mBECs included ECM-receptor interactions and focal adhesions pathways (Table **2**)  Differentially expressed genes in mBECs compared to pmBECsFocal adhesionCAV1CAV2COL1A1COL1A2COL3A1COL4A4COL4A6COL5A1COL5A2COL5A3COL6A1COL6A2COL6A3COL6A6EGFRFN1HGFITGA1ITGA11ITGA2ITGA5ITGA7ITGA8ITGB3ITGB4ITGB6ITGB8KDRLAMA2LAMA3LAMA4LAMB3MYLKMYLK2PDGFDPDGFRBPRKCAPRKCBRASGRF1RELNTHBS1THBS2TNCTNRTNXBVWF
Genes (32): MCM4, ESPL1, CDC6, PLK1, MCM3, PKMYT1, MCM7, CCNA2, CDC45, CDC20, E2F2, SMC1B, BUB1B, DBF4, MCM5, PTTG1, MCM6, CCNE1, CDC25C, MAD2L1, ORC1, MCM2, SKP2, PCNA, CDK1, CHEK1, CHEK2, BUB1, CDKN1C, CDC7, CCNB2, CCNB1

Column: 12987_2023_Article_437.nxml--Pathways_down
Genes (23): MCM6, RFC4, MCM7, RPA3, DNA2, RFC3, PRIM1, MCM3, MCM4, PCNA, POLA1, RFC5, POLD1, RNASEH2B, POLE, RFC2, LIG1, RPA2, POLA2, MCM5, POLE2, MCM2, RPA1

Column: 12987_2023_Article_437.nxml--Unnamed_2
Genes (19): HNRNPM, LSM2, MAGOH, SNRNP40, PRPF3, EIF4A3, LSM3, RBM8A, PPIH, SNRPD1, SNRPG, LSM5, ALYREF, SRSF7, SNRPA1, LSM4, PPIL1, SRSF1, SNRPE

Column: 12987_2023_Article_437.nxml--Unnamed_3
Genes (38): ITGA11, COL4A6, COL6A2, COL5A2, COL5A3, COL1A1, COL5A1, THBS2, LAMA4, ITGB8, LAMB3, CD44, FN1, TNXB, LAMA2, COL3A1, COL6A6, TNC, RELN, COL6A3, ITGB6, COL1A2, ITGA1, SV2B, SV2C, ITGA7, ITGA2, ITGA5, LAMA3, ITGB4, TNR, THBS1, ITGA8, ITGB3, CD36, COL4A4, VWF, COL6A1

Column: 12987_2023_Article_437.nxml--Unnamed_4
Genes (46): LAMA2, TNXB, KDR, ITGA7, HGF, ITGB4, THBS1, RASGRF1, TNR, COL5A3, EGFR, PRKCB, COL1A2, COL6A2, COL1A1, PRKCA, ITGA5, LAMA4, COL4A6, LAMA3, MYLK, COL6A1, ITGB6, ITGA8, LAMB3, FN1, ITGA1, ITGA2, COL5A1, ITGA11, PDGFRB, VWF, COL3A1, CAV2, THBS2, TNC, COL6A3, RELN, MYLK2, CAV1, PDGFD, COL5A2, ITGB8, COL4A4, ITGB3, COL6A6
